Paper: PMC7959691
Source: Rummagene, which extracts columns of genes from supplementary tables. Genes are given as human symbols even where the study used another organism, and not in the table's order.

Column: BCJ-478-1061-s1.xlsx-protein_ptp_1-bait
Caption: interactions from the human DEPhOsphorylation Database DEPOD [54]. These interactions are detailed in a **Supplementary File**  Supplementary File
Genes (30): PTPRB, PTPRK, PTPRN2, PTPRU, PTPN11, PTPN23, PTPRS, PTPRM, PTPRE, PTPN22, PTPN4, PTPRD, PTPRF, PTPN12, PTPN21, PTPN3, PTPN2, PTPRG, PTPRN, PTPN18, PTPRR, PTPRJ, PTPRT, PTPN13, PTPN14, PTPN6, PTPRO, PTPRH, PTPN1, PTPRA

Column: BCJ-478-1061-s1.xlsx-protein_ptp_1-prey
Caption: interactions from the human DEPhOsphorylation Database DEPOD [54]. These interactions are detailed in a **Supplementary File**  Supplementary File
Genes (441): KIF14, DST, PTPN1, FLOT2, DSC3, RICTOR, MOSPD2, PLXNB2, CCDC102A, SNRPD2, MYO1D, STT3B, ERBIN, PDLIM7, XPOT, CASKIN2, YWHAB, PLOD3, PDIA6, TUFM, HARS1, NECTIN2, P4HA1, SACK1H, IKBIP, TMEM51, NCKAP5L, STXBP4, MARVELD2, ADH5, FRS2, ITGB1, DNAJA3, FAM171B, ADD2, SEC61A1, ASAP1, DNAJA2, SNX6, STAT6, AIFM1, FERMT2, P3H1, SRC, PLEKHA1, GOLGA3, MON2, NHSL3, PXDN, ADGRL2, DTNA, ESYT2, CDC42BPB, SELENBP1, LTBP1, STAT3, DDX21, CDCA3, COLGALT1, CPVL, CDK5, PSMC6, LMNB2, STOML2, PDZD11, LGALS1, LSR, CTNND1, PSMC1, PLCG1, COL17A1, NUP210, RRP8, TFRC, PSMC2, LAMA5, FAM171A2, RAB11FIP1, NCKAP1, PKP4, PIK3CB, MIB1, TXNDC5, OFD1, MPP7, PRKAR2B, SEC23A, ZDHHC5, UACA, BAIAP2, TBC1D5, RAI14, TUBB6, NUP155, GEMIN4, STAM, PSMD2, EMD, WASHC5, GOLGB1, PKP3, CAV1, PSMC4, KPNA1, G3BP2, PDIA3, CDC42BPA, PLEC, MAPK1, PHACTR4, MYO1B, EPHA3, DAAM1, LMAN1, CTNNB1, PXN, DNAJA1, PNMA2, BCAR1, SUGT1, DSG2, IGF1R, LTN1, PDIA4, ITPR3, SACK1B, TOR1AIP1, FARSB, ABLIM3, COL6A1, EGFR, ROCK1, RAB11FIP2, CRK, PDXDC1, PTK2, HSPB1, SNTB1, GPRIN1, SPTAN1, GSK3B, ACTN1, CEP89, CSNK1A1, CANX, BSG, CLCC1, RAPH1, UGGT1, CYFIP1, PLEKHA5, KIAA0753, FCHO2, YWHAE, MRPL14, CLTC, VAMP8, FLOT1, CD59, C2CD5, NUMA1, TRIP11, NCK2, CEP170, CLTA, MET, BRK1, CYFIP2, WASHC1, LZTS2, PPFIA1, HYOU1, PARD3, TJP1, NHSL1, PRRC2B, MAP3K20, RPS15, PSMD4, ARHGEF40, NTPCR, CD109, DENND4A, EXOC1, ECH1, NF2, C8B, CRLF3, SLC38A1, SNTB2, TMTC3, PIK3R2, SSX2IP, MARK3, RPAP3, PALM, FTSJ3, PLEKHA6, FBLN1, NUFIP2, NUCB2, CSTB, LAMB1, LAMA3, LAMB3, BASP1, STAT1, RPL35, SEC22B, KIDINS220, SPECC1, CSE1L, PTPRA, SLC4A7, MINK1, SLC12A2, CXADR, DNAJC7, ACTB, VPS25, TPP2, CCDC88A, UBAP2L, PTPN14, RBM28, ATP2A2, BAG5, STX7, PPFIBP1, ZFYVE16, HP1BP3, EHD4, UQCRC1, UTRN, CLNS1A, BAG2, UNC5B, TRIOBP, RCN2, RALGAPA1, FIBP, AIP, TGFBI, APC, APPL1, PTPRS, KIRREL1, AFDN, TRIM29, SEC23B, PSMD6, IRS1, PRKCI, CCDC138, FKBP4, SCARB1, COPG2, YWHAZ, CSK, YAP1, EXOC3, RALGAPB, SEC24A, YWHAQ, SIRT2, CNP, RABEP2, ACACB, MARK2, TP53, TRIP6, YWHAH, GSTM3, SUN2, HSPA5, ITGB4, DSP, EPB41L5, DNAJC13, KIF2C, TOMM70, PRKDC, FKBP8, ARHGAP5, NOTCH2, JUP, GOPC, STAM2, GLYR1, SLC3A2, SEC24B, LRCH2, PSMD10, COL5A1, ADD3, RPN2, MAGI3, ANKRD26, TANC1, CLTB, CASK, DDX31, ITCH, PPIB, SIPA1L3, SNAP23, PSAT1, CALR, PAK4, SH3BP4, ZC3HAV1, MAP4K4, HADHB, WASF2, IGF2R, MPRIP, SEC16A, HGS, ACBD3, XPO1, HLA-A, ADCY9, CSNK1D, ACTR3, PPP1R13L, KIF7, CDC42, MACF1, PEAK1, STAT5B, AHCY, ARHGEF2, GANAB, TRRAP, YES1, TMX1, MAPK3, RELL1, ERP29, TTI1, VAMP3, LIN7C, SHKBP1, PSMC5, PKP2, BZW2, PIBF1, TRIO, ATP5F1A, CEP72, LLGL1, EHD1, MARCKS, XPR1, VBP1, PLOD1, TMEM214, LGALS3BP, EPHA2, EPB41L1, PPP1R9A, PDGFRB, NHS, ANKLE2, USP6NL, STEAP3, HADHA, LPP, IRS4, PI4KA, CCDC77, NIBAN2, NCBP1, RNF213, YWHAG, USP54, MIA3, ARL2, PTPN11, SPTBN1, RBM34, ALDH18A1, SLC1A5, P4HB, TUBB2A, RASAL2, PTPRK, GRAMD1A, GSR, BRIX1, HSP90B1, AJUBA, NUMB, EFR3A, NUP50, GRB2, GOLGA4, TFG, GAB1, ATXN2, PTPN12, STXBP3, SCRIB, DLG5, GTF2IRD1, ARHGAP21, STOM, COL6A2, DLG1, HSP90AB1, SHC1, DNAJB11, ATAD3A, IQGAP2, FARP1, CACYBP, OCLN, VCP, LRPAP1, GOLGA2, ABI1, ARHGAP12, SLC30A1, USP9X, ARHGAP32, STIM1, MANBA, CALU, UBE2N, GOLGA7, PTPN13, RAB11FIP5, RBM14, SNAP47, PFDN6, ARHGAP1, CLINT1, PSMD1, MAGI1, CPSF2, DNAJB1
